Paper: PMC8371711
Source: Rummagene, which extracts columns of genes from supplementary tables. Genes are given as human symbols even where the study used another organism, and not in the table's order.

Column: fgene-12-707305.nxml--ID
Caption: With the cutoff of p < 0.05, 54 RBPs were distinctly correlated to prognosis (**Table 3**)  Prognosis-related RBPs in HBV-related HCC patients by univariate cox regression analysisUTP6GPATCH4MRPS12RNF113ACNOT10PHF5AFTSJ1NOP2PPIHNPM1METTL1PES1RNASEH1BUD13TAF9HNRNPABRPP40MOV10MRPL33TRMT6DKC1EIF4A3POLR2LBRIX1ZFP36GAPDHRBM24
Genes (27): NSUN5, NOP56, NHP2, RARS1, GEMIN7, SRP14, DDX41, CD2BP2, EIF3B, HARS2, WDR4, EIF3K, PTGES3, POP4, RUVBL2, RRP36, TCOF1, ILF2, NOL12, SNRPA, METTL5, PA2G4, THOC3, DYNLL1, F3, EIF2B4, LARS1

Column: fgene-12-707305.nxml--ID_1
Genes (27): METTL1, MRPS12, RNASEH1, MOV10, POLR2L, BRIX1, PES1, GPATCH4, BUD13, TAF9, RPP40, UTP6, PPIH, RNF113A, MRPL33, RBM24, TRMT6, NOP2, NPM1, HNRNPAB, EIF4A3, GAPDH, DKC1, ZFP36, PHF5A, CNOT10, FTSJ1

Column: Table_1.XLSX-Sheet1-RPS11
Caption: of this gene. Based on published articles, a list of 1,542 RBPs was collected (**Supplementary Table 1**)  A list of 1,542 RBPs  Click here for additional data file
Genes (1528): ZCCHC7, RPF2, HTATSF1, USP10, SF3A3, MPHOSPH10, DDX23, ERI1, CNOT10, CDK9, EIF4A1, THUMPD1, MRPS2, RBMX2, LSM14B, SLU7, SRSF6, ZNF346, ELAVL2, RBM7, WDR5, DCAF13, UNK, PARP1, INTS12, LSM10, ZC3HAV1L, EXOSC9, RPS28, RUVBL2, BZW2, FTO, DDX10, SPATS2L, MRPL35, THUMPD3, PAIP2B, MRPS33, ZC3H7A, UTP11, RRBP1, MRPL2, XPO7, TRMT11, RPS7, PUM1, TAF9, RRP8, ZC3H12C, IGF2BP2, BCLAF3, DDX53, MOV10, RBMXL3, PEG10, RNASE11, NCBP3, EARS2, LSM6, EEF2K, EZH2, RPL18, ZFR2, TBL3, HEATR1, PTGES3L-AARSD1, TNPO3, RNMT, PHAX, EIF5A2, N4BP1, EIF4B, PPIE, ZC3H13, PUS7, DIS3, CTU1, MRPS25, LIN28A, EIF4H, PYM1, MRPL50, RCL1, UHMK1, UBAP2, ZC3H15, DDX56, RPL37A, RSL24D1, ABT1, R3HDM1, EEFSEC, DARS1, DDX19A, SND1, RPS27L, NONO, ADAR, FASTKD1, RBM27, UPF2, ZNF385A, SMAD2, RBM34, TENT2, ZMAT5, NPM3, NOP9, CWF19L2, TUT7, MVP, NPM1, DHX16, NGDN, TAF15, DNMT3B, CWC15, PATL1, CLK3, POLRMT, MRPL19, RRP7A, LRRFIP2, DCPS, DDX17, RBBP6, SF3B1, ARL6IP4, GPATCH4, RPS10, ZC3H12A, TIA1, DICER1, DZIP1L, SRRM4, RNASEH2B, PPWD1, MRPS18B, RNASE10, CNOT6, MKRN1, ESRP2, NCBP2L, ZC3HAV1, NIP7, SUGP1, REXO1, RPS14, DNAJC21, INTS9, ZCCHC17, PARS2, ALKBH1, GRSF1, RRS1, SETD1A, RPP25, DHX37, RPUSD1, DDX24, TRA2B, MRPL1, RRP9, CAPRIN2, ATXN2, RNASE12, EIF2AK3, PCBP2, POP1, TSEN34, DDX39B, TSR1, XPO4, TRMT5, CDC40, SPATS2, GPATCH8, SRSF11, GCFC2, PCF11, L1TD1, MRPL57, SRSF7, TFB2M, DDX50, G3BP1, RPS27A, OAS1, ERN2, TTF2, SECISBP2, NOL7, TDRD15, RPL6, ZC3H11A, NOVA1, URB1, CPEB1, RAE1, MRPL47, PPAN, BCLAF1, PDCD11, PRPF4, MAK16, PPARGC1A, BARD1, GRWD1, TARBP2, MRPL3, RPS17, VARS2, MARS2, UNKL, MRPS16, RBM19, NFX1, SF3B4, NUDT21, BCDIN3D, MRPL15, CNP, C1QBP, BOLL, NSA2, FBXO17, FASTKD2, MRPL12, SRP14, POLR2J3, INTS2, FAM120A, MRPL13, NOL6, TFIP11, NOB1, RAVER2, LRPPRC, INTS7, TUT4, MRPL14, ZC3H10, MRPL27, SHQ1, RBMY1J, GATC, AARSD1, METTL2B, CPEB4, MRPL54, HNRNPUL1, TRUB1, PUS1, RPUSD2, FIP1L1, GTPBP4, AFF1, KHDC1L, PTBP1, SNRNP48, DDX18, UTP15, SRSF5, RPL14, ANKHD1, SRSF8, SRSF9, PSMA1, HENMT1, DDX52, IFIT5, PTGES3, RPL12, PRORP, SYNCRIP, NUTF2, PPARGC1B, MRPL42, NOP53, TYW3, LARS1, ZC3H3, MRPL21, EIF4G1, TSNAX, RAN, RPS9, MEX3C, SAFB, UTP14C, ZCCHC2, R3HCC1L, ADARB2, EIF2S3, UTP23, ATXN1L, PARP12, CELF4, LUZP4, TEX13A, MRPL43, TSR2, PHF5A, XRN1, SNRPD1, MRPL46, NCBP1, KHDC1, RPL36, PCBP1, OAS3, TDRD3, PRR3, GFM1, PABPN1, ZFP36L2, SNUPN, LUC7L2, MTREX, ILF3, RPL13, ENDOV, TYW1, RPL21, SUPT4H1, RPS18, AFF4, KHDRBS1, DND1, INTS8, POLR2D, ZCCHC14, DZIP1, SMG8, DEK, A1CF, MRPL37, TRMT10A, RPL26, SARS2, QTRT1, PRPF19, TARBP1, RPL7, RPS21, SLIRP, DHX58, RPL36AL, SNIP1, RPL37, LONP1, MRPL24, EXOSC8, TCOF1, DDX6, INTS6L, GTPBP2, UTP20, EIF2S3B, SF3B3, EIF2S2, GSPT1, TIPARP, POLDIP3, TDRD12, ALKBH5, FYTTD1, TNPO2, PRPF38A, RPL23, APOBEC2, NXT2, SIDT1, EXO1, MRPS34, EIF1, RBM24, FASTKD5, RBM44, ZNF638, EXOSC7, HARS1, SEPSECS, DHX40, RPL30, CNOT8, FUBP1, THOC5, PPIL4, DDX21, RARS2, HEXIM2, RNASE9, HNRNPD, RRP15, BMS1, TDRKH, SCAF8, U2AF1, RBFOX3, URB2, ZNF579, YTHDF1, SNRNP35, NOA1, ZNF598, EDC4, SYF2, ERI2, SMG9, SMAD3, DDX3Y, DHX15, TSR3, GATB, RPS2, HEXIM1, KAT8, CTIF, SRP72, RP9, RPS19BP1, DHX38, MAEL, LRRC47, HARS2, SNRPA, DDX25, ZNF326, DDX46, THG1L, UPF1, PPP1R10, IARS2, YTHDF3, DNAJC17, MPHOSPH6, NUFIP1, TLR3, ALYREF, DDX54, KPNB1, RPL32, RPS23, NR0B1, THOC6, HNRNPLL, PURB, MRPL32, MRPS23, UTP18, TSN, DDX41, REXO4, PAIP1, NXF3, ANKRD17, HELZ, DNMT1, RNPC3, IFIH1, CNOT9, EEF1A1, ZC3H4, SRP9, EIF1AD, SLBP, CNOT11, LIN28B, IGF2BP1, GTPBP1, MRPL58, DRG1, ZCCHC13, TRMT1, DDX4, PPRC1, CELF2, CNOT4, SNRPB2, CAVIN1, ADAD2, DALRD3, NHP2, TRMT1L, CPSF4, TDRD10, ZC3H7B, AGFG1, TRA2A, SNRPF, RALYL, MTRFR, EIF2AK1, PRPF31, RBM14, RPL27, YARS1, ZFR, PRDX1, EIF2D, RBMY1F, CPSF2, RPS15, SAFB2, ELAVL1, EIF2B5, DCP1A, CALR, CWC25, GTF3A, CELF3, RBM33, ZNF768, TSEN2, RUVBL1, DAZ1, GEMIN6, SKIC8, LARS2, EIF2B1, YARS2, MRM3, RPL27A, CMTR2, RRP1B, ENDOU, SNRNP27, RPS13, AKAP8L, POLR2L, TRIM21, USB1, DHX34, RO60, TOP3B, SFPQ, SAMHD1, ZC3H18, KHNYN, PDCD4, THOC7, GPATCH1, TRIM25, MEX3D, KHSRP, NOL11, SRRM3, SUPT6H, ADAT3, RC3H2, IPO4, GNL2, ZNF622, MSI1, MRPL48, UBA1, APOBEC1, EXOSC4, SMAD6, MRTO4, DXO, PSTK, RBM12B, HINT3, RBMXL1, RBMY1A1, MRPL51, ERI3, MRPS18A, RBM48, JAKMIP1, RRP1, HNRNPL, IFIT1, DUS4L, DHX9, SIDT2, METTL1, PNN, POLR2I, NUDT16L1, FXR2, DAZAP1, EIF3D, NSUN2, EIF4G3, NUCLEOLIN, DNAAF6, CNBP, USP39, TARS3, METTL14, EFTUD2, RRP12, BRIX1, NOP10, EEF2, PRKRA, DUS2, METTL25B, ZFC3H1, NMD3, MECP2, NARS2, RNH1, SMG5, CIRBP, LSM14A, EEF1G, LSM7, UBA52, RBMS2, RPS25, AARS2, NCBP2, FBL, GNL3, TERT, FTSJ1, NIFK, PDCD7, MRPL40, TRDMT1, EIF3I, RPL22L1, DHX57, NOL3, DCP1B, ISG20L2, SNRNP70, REPIN1, PABPC4, EIF4E3, MRPS28, POLR2F, SRRT, MRRF, HNRNPH3, CPSF4L, LARP4, POLR2J, ENOX2, PABPC4L, TIAL1, TEFM, EEF1E1, TARS2, ATXN1, TSEN15, HNRNPM, GSPT2, PRPF3, HNRNPK, HNRNPA1, RPL3L, TRMT10B, RNPS1, MRPS6, EIF3CL, DYNC1H1, OAS2, HABP4, LSM4, CD2BP2, LUC7L3, APOBEC4, HNRNPA3, HELZ2, SETX, RPS3A, AGO2, YTHDC2, MRM1, RNASE6, PABPC1L2A, SAMD4A, DROSHA, RPL7A, RBMS3, DIS3L2, CTU2, ZCCHC3, RPL3, PPIL3, RBM38, CCAR2, RNF113A, DDX20, RPS26, RTCB, MRPS22, RNASEK, NOLC1, ABCF1, PUSL1, NANOS3, EIF2S1, LSM5, TRMT112, TARDBP, RBM4B, STN1, DHX33, ZC3H12D, BAZ2A, MRPS7, PLRG1, EMG1, XRCC6, EIF5, TRMU, CLK1, MIF4GD, RBM39, NSUN5, PNRC2, DHX30, MRPS14, LCMT2, FCF1, WDR4, MTIF3, XPO6, RPL15, XPO5, BYSL, GEMIN4, ILF2, CPEB3, EIF2AK4, DDX47, EED, TRMT13, LSM1, DDX1, AARS1, EIF3K, RPS20, ZRANB2, C11orf68, PSMA6, GEMIN2, CPSF6, EIF4ENIF1, YTHDF2, CNOT7, REXO2, RPL38, DCP2, RPL22, DUS1L, PRPF39, DDX59, KARS1, PPP1R8, DKC1, DUS3L, HBS1L, MRPL23, RPLP0, TARS1, PRIM1, YRDC, C2orf15, MRPS31, KHDRBS2, ADAT1, MBNL3, ZNF239, RPUSD3, ACO1, IARS1, RBM3, GAR1, ZNF473, RPL8, NSRP1, CWC22, HNRNPA2B1, ELAC2, PUF60, NANOS2, POLR1E, TENT4A, EEF1B2, SNRPB, BRCA1, RPS6, RBM45, DHX32, CNOT1, HNRNPDL, RBM15B, MRPS15, SRP19, CLK4, MRPL44, EEF1A2, CDC5L, DHX35, METTL2A, INTS4, GNL3L, AFF2, EEF1D, POLR2J2, EIF5B, RPL34, RPP21, FBLL1, RPL18A, RPL9, ZFP36, IPO9, EXOSC6, PRP4K, MTRF1L, MRPL20, HNRNPCL1, NOCT, SART3, HDLBP, HNRNPA0, EIF3L, PCBP3, EXOSC5, CELF5, ARHGEF28, RBM28, RPL24, PIH1D1, PTRH1, RPF1, PIWIL2, XPO1, TNRC6B, PAPOLG, NSUN6, DIMT1, RPS3, RNASE4, APOBEC3H, RNASEH2A, CNOT6L, EIF3M, DDX19B, IMP3, MRPL52, SECISBP2L, DDX51, CLP1, RANBP6, FASTKD3, TFAM, HNRNPAB, MRPL38, RPL35, EBNA1BP2, MRPS9, MRPS27, EXOSC2, UBTF, ZCCHC24, MTRF1, ELAVL3, HNRNPUL2, PURG, PUS7L, FASTKD4, SRSF2, DQX1, EIF3B, CDK5RAP1, QKI, EDC3, PTCD1, RBMY1D, BICC1, STAU2, NOL10, QTRT2, GTPBP10, CMTR1, R3HDM2, THRAP3, AUH, RC3H1, RPS4X, SNRPE, DHX29, RBM10, ANGEL1, STAU1, EXOSC3, POLR2K, INTS1, WARS1, PAN2, MRPS12, RPL39L, AGO4, RPP30, PHRF1, RPL17, MKRN2, NOL8, RPL10L, MRPL53, NANOS1, WDR12, AKAP1, NOC3L, TDRD6, DZIP3, IFIT3, MEPCE, ELAC1, NXF1, FMR1, NSUN4, PAN3, APTX, GFM2, SRSF1, ANGEL2, TXNL4B, MRPL28, NELFE, CCAR1, FAU, FUBP3, PIN4, RPL31, PRPF40A, RDM1, NOM1, TRIM56, PARK7, IREB2, POP7, RPS27, LARP7, TEP1, NUFIP2, RBM25, PES1, SMG7, CCNT1, CPSF7, EIF5AL1, PABPN1L, RBM41, RBM4, ZNFX1, RPLP2, MATR3, RPL36A, CMSS1, TCERG1, PABPC3, PQBP1, THUMPD2, PA2G4, RBM5, EIF3C, MTFMT, MRPL11, TDRD1, TRUB2, SLC4A1AP, WDR83, TSFM, LSG1, ACIN1, FARSB, DDX39A, SNRNP40, RPP25L, RPL10A, PRKDC, YBX3, DNTTIP2, SRP68, MRPS21, TGS1, PRPF6, ZNHIT6, DDX42, ASCC1, RPS19, RALY, MRPL4, LAS1L, EWSR1, RNF17, IPO8, INTS3, CACTIN, KIN, NAF1, PPIH, RPSA, RPL41, ZCCHC9, RTCA, SUZ12, IPO7, SCAF11, TNRC6C, TXNL4A, POP5, PTCD2, PIWIL3, SSU72, MEX3A, SURF6, PABPC5, CELF6, AKAP17A, ZC3H14, PUM3, NUP42, SMAD9, CANX, PTCD3, CSDC2, THOC1, SPEN, RPP38, RPL26L1, ISY1, ESS2, DDX60L, PARN, ZC3H6, C1D, POLR2B, SNW1, CAPRIN1, MRPL41, UTP3, FARS2, DNAAF2, WDR43, RPL39, ZCRB1, LARP4B, RPUSD4, LRRFIP1, SNRPD3, RARS1, DIS3L, SMG6, SMAD4, MSI2, DENR, EIF3H, MRPL45, RBMXL2, NUDT16, RPS12, EIF2B3, DAZ2, DDX3X, WBP4, RTL3, EIF4E2, POLR1G, WDR3, EEF1AKMT2, TRMT44, CSTF1, PAPOLA, KRR1, TRPT1, DDX43, IPO11, SF1, TOE1, CLK2, POLR2E, MYEF2, WRAP53, SNRPN, RTF1, RIDA, U2AF2, EIF4G2, CARS1, RBM15, RPL10, PUM2, SETD7, SUPT5H, RBMY1E, NXF2B, AAR2, SMG1, RNF113B, RPS4Y2, RPS5, ETF1, GAPDH, NOC2L, RBFOX2, BZW1, PIWIL4, NOC4L, RIOK2, VARS1, EPRS1, EIF2B4, SMN1, KGD4, PUS3, THOC3, EIF4A2, PRPF18, URM1, FTSJ3, PTBP3, RBPMS, SF3B6, SUB1, RNASE1, SRP54, AFF3, SNU13, MRPL34, MTPAP, FARSA, ELAVL4, CRYZ, FAM120C, MOV10L1, RNASE2, MRPS35, EIF3J, TSLIG3B, STRBP, MRPS30, CARHSP1, TST, UTP6, RAVER1, RANBP17, ALKBH8, TLR7, SRSF3, PRPF38B, SRPK2, TSEN54, CARS2, YTHDC1, MTO1, CRNKL1, PINX1, SLTM, POLR2A, CNOT3, RPL23A, RBMY1B, SPOUT1, LSM12, SF3B5, SRRM2, ERAL1, EIF4E, PNPT1, NAT10, PIH1D2, TENT4B, SMAD7, SNRNP200, AGO3, OASL, AIMP2, NOP14, CCNT2, RBM23, PDE12, SRSF4, SNRPD2, MRPL9, INTS11, RNASEH1, DDX31, DAP3, CSTF2, EXOSC10, UPF3A, UTP14A, CPSF1, ANG, RNASE3, RPL11, POP4, CCDC59, DARS2, RBM8A, HNRNPU, ADAD1, CWC27, YBX1, NYNRIN, TUFM, PNLDC1, HNRNPH2, RBM18, SNRPA1, SYMPK, FUS, NOP16, GEMIN7, PCBP4, SSB, MEX3B, IPO13, RPL7L1, EXOG, RPS8, EIF1AY, RNASEH2C, RPS29, MARF1, MBNL1, DDX60, MRPS17, ERN1, SAMD4B, SERBP1, ZRSR2, SMNDC1, BAZ2B, RBM26, RBM11, ESRP1, NOVA2, DDX28, MTG1, IMP4, TRMT6, TDRD5, BOP1, PNO1, RBM46, RBM43, MRPL30, TENT5A, HNRNPR, CSDE1, RPL19, BUD13, APOBEC3F, TRIM71, ENOX1, TNPO1, MRPL10, RPLP1, RPL35A, SAP18, MKRN3, ZNF106, HNRNPH1, EIF4A3, SFSWAP, RPS4Y1, AZGP1, ATXN2L, LSM11, HNRNPA1L2, SUGP2, PTRH2, PAIP2, GLE1, RSL1D1, XRN2, PURA, ADARB1, RIGI, FDXACB1, NOP58, PUS10, FXR1, PWP2, SF3A2, RBM22, AIMP1, NSUN3, CEBPZ, PRPF8, ZC3H8, ZMAT3, SMN2, TRMT10C, RPS24, DAZ4, CPSF3, RNASE7, GEMIN8, RBMS1, CALR3, SMAD1, U2SURP, MBNL2, MRPL49, RBM20, MRPL22, IPO5, CWF19L1, CSTF3, AQR, SON, MRPS11, AGO1, DHX36, NOL12, EIF6, TRMT61B, TRIT1, RBM12, RNGTT, TYW5, DDX55, EIF1AX, ZMAT2, SCAF4, LSM2, GTPBP3, SRPRA, METTL5, WDR46, PABPC1, KHDRBS3, EIF3E, DYNLL1, SRFBP1, MRPS26, MRPL55, RBM47, TRNAU1AP, ABCE1, MRPS5, RPL13A, PSPC1, STRAP, WARS2, U2AF1L4, TNRC6A, MRPL17, NXT1, IGHMBP2, PSIP1, RNASE13, ZC3HC1, AEN, RPP40, HNRNPF, RBM17, LUC7L, MAZ, TRNT1, RNASEL, FASTK, GEMIN5, MRPS18C, NPM2, DDX49, CSTF2T, PELO, WDR36, SMAD5, DAZ3, R3HCC1, INTS5, POLR2G, SART1, LARP1, CASC3, MRPL33, XPOT, RANBP2, RBPMS2, MRPL36, EIF5A, SKIC2, EIF4E1B, FRG1, PTRHD1, SNRPC, MRPL16, PTBP2, ZC3H12B, MTERF4, SUPV3L1, TRMT2B, SRSF12, DGCR8, NAA38, TYW2, CHERP, METTL3, LARP1B, INTS6, RPS16, MRPS10, MSL3, SF3B2, INTS10, PAPOLB, QRSL1, EIF2A, NOP2, RBM6, EXOSC1, CELF1, API5, RPL29, NOP56, PIWIL1, IFIT2, EIF2B2, APEX1, XAB2, TSLIG3A, RPS15A, TLR8, LARP6, SRBD1, RNASET2, TSLIG3C, GUF1, DRG2, NXF2, TRMT2A, NKRF, SNRNP25, IFIT1B, CPEB2, RBFOX1, RPL4, ESF1, MRPL18, PATL2, SRRM1, MAGOHB, MRM2, APOBEC3G, ZGPAT, EIF3G, RPL28, SWT1, ENDOG, RPP14, SARNP, ASH1L, POLR2H, PABPC1L, SCAF1, RNASE8, ZCCHC8, NARS1, SETD1B, FAM120B, PARP4, DAZL, UPF3B, EIF3A, DDX27, RBMX, MRPS24, TOP1, SREK1, THOC2, DUSP11, RBM42, GPKOW, G3BP2, EIF1B, RSRC1, TFB1M, ZFP36L1, SBDS, EIF2AK2, PRPF40B, NSUN7, CNOT2, RPL5, DBR1, NOL9, DDX5, CCDC86, ISG20, AKAP8, SRSF10, LSM3, MAGOH, MRPL39, RRP36, HNRNPC, TDRD7, YBX2, SNRPG, RAMAC, SRA1, IGF2BP3, RIOK1, MTIF2, MCTS1, PABPC1L2B, RIOK3, TUT1, GNL1, UBAP2L, TDRD9, TRMT61A, TPR, MTHFSD, CHTOP, ADAT2, LENG9, SF3A1, NUP153, PLD6, DHX8, GTF2F1, CLASRP
